Source: Rummagene, which extracts columns of genes from supplementary tables. Genes are given as human symbols even where the study used another organism, and not in the table's order.

Genes (17): DENR, MED12L, TSLIG1, TRAPPC9, MESD, NQO2, VRK2, TDRD9, ZNF512B, ROBO1, SLC22A23, KLHL7, CEP192, HS1BP3, TMEM130, ACTN2, CMTM6
Column: ijms-26-07876.nxml-Table_1-Gene

Paper: PMC12386583
